Paper: PMC11257592 (part 1 of 3)
Source: Rummagene, which extracts columns of genes from supplementary tables. Genes are given as human symbols even where the study used another organism, and not in the table's order.

Column: media-2.xlsx-1_DiscNewBlood_SexComb_DMRs-ENSEMBL
Genes (26): ADGRB1, ATP10B, CNOT6, DHRS7C, FRG2B, LINC02210-CRHR1, LMTK3, LOC102724428, MTIF3, OR11H1, OR11H12, OR51V1, PARD6G, PDXK, PMAIP1, RAB11FIP2, RGS14, RIMBP3C, ROCK1, SPART, SPATA19, SPIN4, TMEM132D, URI1, ZNF716, ZXDA

Column: media-2.xlsx-2_DiscNewBlood_Female_DMRs-ENSEMBL
Genes (108): ADAMTS2, ADARB1, ADARB2, AGMO, ALPI, ANKRD33B, AQP7B, ARHGAP25, ARX, ASPDH, BCOR, BEX5, BMP7, C16orf54, C8orf44-SGK3, CASZ1, CCDC187, CCDC93, CDX1, CENPVL3, CHRM1, CHSY3, CNGB1, CNTNAP2, COTL1, CRYBG3, CSGALNACT1, DIPK1C, DLG3, DYNC2H1, ELF4, EPHB3, ESRRG, EXD3, FAM53A, FCGBP, FOXQ1, GALNT2, GALNT9, GDF1, GLI3, HOXB1, IGF2BP3, IGLL1, KCTD1, KIF16B, KIRREL3, KRABD4, LANCL3, LASP1, LRIF1, LRRTM4, MANBA, MAP2, MEAK7, MED12L, MESP1, MICALL2, MYL3, MYT1L, NARS2, NPTX1, NR0B1, NRG2, NTRK1, OLFM1, OPCML, PCDH11X, PDZD4, POM121L2, POU4F2, PRDM16, PRPS1, PRRX2, PTPRN2, PTTG1IP, RDX, RRBP1, RREB1, SAMD9, SCML2, SDK1, SEM1, SEMA4D, SGCA, SLC1A7, SLC35A1, SLC4A10, SLC51A, SLC9A8, SPATA19, STARD8, SUMF1, TAL1, TAS1R2, TBX18, TCEAL2, TCF7, TEKT4, TNNI3, TUBB8B, UNC5C, WNT5B, ZNF281, ZNF462, ZNF527, ZNF596, ZNF77

Column: media-2.xlsx-2_DiscNewBlood_Female_DMRs-geneSymbol
Genes (109): ADAMTS2, ADARB1, ADARB2, AGMO, ALPI, ANKRD33B, ARHGAP25, ARX, ASPDH, BCOR, BEX5, BMP7, C16orf54, C8orf44-SGK3, CASZ1, CCDC187, CCDC93, CDX1, CENPVL3, CHRM1, CHSY3, CNGB1, CNTNAP2, COTL1, CRYBG3, CSGALNACT1, DIPK1C, DLG3, DYNC2H1, ELF4, EPHB3, ESRRG, EXD3, FAM53A, FCGBP, FOXQ1, GALNT2, GALNT9, GDF1, GLI3, HOXB1, IGF2BP3, IGLL1, KCTD1, KIF16B, KIRREL3, KRABD4, LANCL3, LASP1, LOC105373146, LRIF1, LRRTM4, MANBA, MAP2, MEAK7, MED12L, MESP1, MICALL2, MYL3, MYT1L, NARS2, NPTX1, NR0B1, NRG2, NTRK1, OLFM1, OPCML, PCDH11X, PDZD4, PMS2, POM121L2, POU4F2, PRDM16, PRPS1, PRRX2, PTPRN2, PTTG1IP, RDX, RRBP1, RREB1, SAMD9, SCML2, SDK1, SEM1, SEMA4D, SGCA, SLC1A7, SLC35A1, SLC4A10, SLC51A, SLC9A8, SPATA19, STARD8, SUMF1, TAL1, TAS1R2, TBX18, TCEAL2, TCF7, TEKT4, TNNI3, TUBB8B, UNC5C, WNT5B, ZNF281, ZNF462, ZNF527, ZNF596, ZNF77

Column: media-2.xlsx-3_DiscNewBlood_Male_DMRs-ENSEMBL
Genes (32): ADGRB1, AMY1B, ATP10B, CEP20, CNOT6, DACH2, DEUP1, DHRS7C, GAGE12F, GTF2IRD2, KRT81, LINC02210-CRHR1, LOC102724428, NAIP, NTAN1, OR11H1, OR11H12, PARD6G, PDXK, PMAIP1, POTEA, POTEB3, PRKG1, PROS1, RGS14, ROCK1, SEM1, SPATA19, TMEM132D, URI1, ZNF716, ZXDA

Column: media-2.xlsx-4_CordBlood_SexComb_DMRs-ENSEMBL; media-2.xlsx-4_CordBlood_SexComb_DMRs-geneSymbol
Genes (62): ABCB11, ALG10, BASP1, BSPH1, CAVIN4, CBLN2, CCT8L2, CFAP126, CFAP161, CHD1, CNTNAP1, CSMD1, CSNK2A2IP, CTNNA3, DEFB115, EMB, ERO1A, FBRSL1, FGF7, GHITM, GRIK1, HCN1, HLF, HOPX, KDR, KLHL32, LRRC24, LSM7, MALRD1, MMP23B, MTUS2, NME4, NPIPB4, OTOF, PGAP1, PIAS1, POTEB3, POU1F1, POU6F2, PPP1R2, PPP1R3C, PRRT3, RALGAPA2, RNF180, RNF24, RTN4, SGCZ, SHISA2, SPATA31A5, SPATC1L, SPRY2, SRCAP, SRGAP2, SV2B, SYN3, TF, TMEM232, TRIM48, TTC7B, ZBTB16, ZNF595, ZNF716

Column: media-2.xlsx-5_CordBlood_Female_DMRs-ENSEMBL
Genes (290): A1BG, AACS, ACAP2, ADGRL2, AKAP9, ANGPT2, ANKLE2, ANKRD33, ANKRD33B, ANKS1B, ANP32B, APC2, ARF3, ARHGAP18, ARHGAP8, ARID3A, ARSG, ASPNAT, ASTN2, ATP10A, ATP11A, BCL2, BCOR, BIVM-ERCC5, BRD1, C16orf86, C1orf162, C7orf25, CACNA1A, CACNA1F, CADPS, CASK, CCDC177, CCDC6, CD3E, CD40LG, CD70, CDH12, CDH3, CDT1, CDYL2, CELF4, CELSR2, CEMIP2, CETP, CFAP126, CHCT1, CHL1, CHST6, CLDN25, CLEC16A, CLEC4M, CLPTM1L, COL4A1, CORO1B, CPAMD8, CPED1, CRTC1, CSGALNACT2, CSMD3, CTNND1, CTNND2, CTSO, CYBRD1, DAGLB, DMD, DNAJC10, DTNBP1, DYNC1I1, DYNLRB1, EBF4, ECHDC1, EDN1, ELK1, ELOVL3, ENTPD6, EPCAM, FAM131A, FAM9A, FARP1, FBLN7, FBXO17, FGF16, FGF3, FMNL2, FOXB1, FOXP1, FRMPD3, FRMPD4, FUCA1, GALNT9, GAS7, GATB, GBX1, GDF7, GFRA1, GIMAP1-GIMAP5, GMPR, GNG7, GPR135, GRB10, GRHL1, GRID2, GRIK1, GRIN2D, GSE1, HCN1, HDAC8, HDX, HECA, HMCN1, HOPX, HPCAL1, HSD17B3, IFNL4, INCENP, INTS8, IPO5, IRX2, ITGA6, ITGA7, JAK2, JAKMIP1, JPH2, KCNIP4, KCNJ18, KCTD16, KLF8, KLHDC4, LANCL2, LDLRAD4, LGALS13, LHPP, LHX3, LHX6, LOC124906010, LONRF2, LRFN1, LRFN2, LRIF1, LRRTM4, LSM7, LTBP4, MAGT1, MAN2A2, MAOA, MAP2K5, MAP3K21, MAP3K9, MAST1, MATN4, MERTK, MIPOL1, MIS18BP1, MOCOS, MPZL1, MSI2, MTIF3, MTNR1B, MTSS1, NEXMIF, NFIB, NFIX, NLRC5, NPNT, NR0B1, NR2E3, NRXN2, NTNG1, NUP214, NUP42, ODAD1, OPCML, OR51I1, OTOF, OXGR1, P2RX3, P3H2, PARP4, PAX5, PCDH15, PCDHGA1, PCDHGA2, PCDHGB3, PCNT, PCSK1N, PHYHIP, PIGA, PIGQ, PIWIL1, PMEPA1, PMFBP1, POMGNT2, POTEA, POU3F4, PPP1R2, PRKAR1B, PRKCA, PRKCE, PRKG1, PRMT8, PROZ, PRRT3, PRSS22, PSTPIP1, PTDSS2, PTF1A, PTGS1, PWWP3A, RAB33A, RALB, RAPGEF5, RD3, REDIC1, RGS3, RIN3, RLIM, RNF150, RNF213, RPL13, RPL36A-HNRNPH2, RPS16, RPS6KA2, RRAS, RXRA, SAE1, SAMD11, SAMD7, SASH3, SCOC, SEC61G, SFT2D3, SHISA6, SHLD1, SLC24A3, SLC25A14, SLC2A5, SLC35F3, SLC38A11, SLC39A12, SLC44A5, SLCO1B3, SLITRK4, SMAD7, SNX5, SORCS1, SOX10, SPANXN1, SPATA13, SPMIP8, SPTBN4, ST18, ST6GAL1, ST6GALNAC4, STARD8, STK32B, SYN3, SYNE1, TAF1, TBL1X, TCERG1L, TFF1, TGFB1I1, THEMIS2, TMEM108, TMEM40, TMEM43, TMEM47, TMPRSS9, TNFRSF1B, TOGARAM2, TOR4A, TRIM51, TRMT10A, TSPAN5, TSPAN9, TSPYL5, TTC22, TTC27, USP51, UST, VAPA, VMA22, VPS13D, VWC2, WAPL, ZC3H18, ZNF181, ZNF780A, ZNF804B

Column: media-2.xlsx-5_CordBlood_Female_DMRs-geneSymbol
Genes (292): A1BG, AACS, ACAP2, ADGRL2, AKAP9, ANGPT2, ANKLE2, ANKRD33, ANKRD33B, ANKS1B, ANP32B, APC2, ARF3, ARHGAP18, ARHGAP8, ARID3A, ARSG, ASPNAT, ASTN2, ATP10A, ATP11A, BCL2, BCOR, BIVM-ERCC5, BRD1, C16orf86, C1orf162, C7orf25, CACNA1A, CACNA1F, CADPS, CASK, CCDC177, CCDC6, CD3E, CD40LG, CD70, CDH12, CDH3, CDT1, CDYL2, CELF4, CELSR2, CEMIP2, CETP, CFAP126, CHCT1, CHL1, CHST6, CLDN25, CLEC16A, CLEC4M, CLPTM1L, COL4A1, CORO1B, CPAMD8, CPED1, CRTC1, CSGALNACT2, CSMD3, CTNND1, CTNND2, CTSO, CYBRD1, DAGLB, DMD, DNAJC10, DTNBP1, DYNC1I1, DYNLRB1, EBF4, ECHDC1, EDN1, ELK1, ELOVL3, ENTPD6, EPCAM, FAM131A, FAM9A, FARP1, FBLN7, FBXO17, FGF16, FGF3, FMNL2, FOXB1, FOXP1, FRMPD3, FRMPD4, FUCA1, GALNT13, GALNT9, GAS7, GATB, GBX1, GDF7, GFRA1, GIMAP1-GIMAP5, GMPR, GNG7, GPR135, GRB10, GRHL1, GRID2, GRIK1, GRIN2D, GSE1, HCN1, HDAC8, HDX, HECA, HMCN1, HOPX, HPCAL1, HSD17B3, IFNL4, INCENP, INTS8, IPO5, IRX2, ITGA6, ITGA7, JAK2, JAKMIP1, JPH2, KCNIP4, KCNJ18, KCTD16, KLF8, KLHDC4, LANCL2, LDLRAD4, LGALS13, LHPP, LHX3, LHX6, LOC105379278, LONRF2, LRFN1, LRFN2, LRIF1, LRRTM4, LSM7, LTBP4, MAGT1, MAN2A2, MAOA, MAP2K5, MAP3K21, MAP3K9, MAST1, MATN4, MERTK, MIPOL1, MIS18BP1, MOCOS, MPZL1, MSI2, MTIF3, MTNR1B, MTSS1, NEXMIF, NFIB, NFIX, NLRC5, NPNT, NR0B1, NR2E3, NRXN2, NTNG1, NUP214, NUP42, ODAD1, OPCML, OR51I1, OTOF, OXGR1, P2RX3, P3H2, PARP4, PAX5, PCDH15, PCDHGA1, PCDHGA2, PCDHGB3, PCNT, PCSK1N, PHYHIP, PIGA, PIGQ, PIWIL1, PMEPA1, PMFBP1, POMGNT2, POTEA, POU3F4, PPP1R2, PRKAR1B, PRKCA, PRKCE, PRKG1, PRMT8, PROZ, PRRT3, PRSS22, PSTPIP1, PTDSS2, PTF1A, PTGS1, PWWP3A, RAB33A, RALB, RAPGEF5, RD3, REDIC1, RGS3, RIN3, RLIM, RNF150, RNF213, RPL13, RPL36A-HNRNPH2, RPS16, RPS6KA2, RRAS, RXRA, SAE1, SAMD11, SAMD7, SASH3, SCOC, SEC61G, SFT2D3, SHISA6, SHLD1, SLC24A3, SLC25A14, SLC2A5, SLC35F3, SLC38A11, SLC39A12, SLC44A5, SLCO1B3, SLITRK4, SMAD7, SNX5, SORCS1, SOX10, SPANXN1, SPATA13, SPMIP8, SPTBN4, ST18, ST6GAL1, ST6GALNAC4, STARD8, STK32B, SYN3, SYNE1, TAF1, TBL1X, TCERG1L, TFF1, TGFB1I1, THEMIS2, TMEM108, TMEM40, TMEM43, TMEM47, TMPRSS9, TNFRSF1B, TOGARAM2, TOR4A, TRIM51, TRMT10A, TSPAN5, TSPAN9, TSPYL5, TTC22, TTC27, USP51, UST, VAPA, VMA22, VPS13D, VWC2, WAPL, ZC3H18, ZNF181, ZNF664-RFLNA, ZNF780A, ZNF804B

Column: media-2.xlsx-6_CordBlood_Male_DMRs-ENSEMBL; media-2.xlsx-6_CordBlood_Male_DMRs-geneSymbol
Genes (138): AASS, ADARB2, AFF2, ALG10B, ANKH, ANKRD30BL, ASIC2, ASTN2, AUTS2, B3GALT1, BCL11B, BCR, CADM2, CASK, CBLN2, CD1D, CD40LG, CFAP161, CHST15, CIDEB, CMYA5, CNTNAP1, CNTNAP3, CPXM2, CSGALNACT1, CT83, CTNNA3, CUX1, DAAM1, DLG2, DMRTA1, DNHD1, EMB, EYS, FAM47B, FBRSL1, FGD3, FOXB1, FRY, FSTL5, FUNDC1, GAREM1, GOLGA6L2, GOLGA8T, HCN1, HLF, HSPA12B, HUWE1, IFT140, IGSF1, INPP4B, ITGAE, KDM6A, KIAA0513, KIF21B, KIFBP, KLC1, L3MBTL4, LNPK, LRIF1, LRRC24, LRRC69, LRRTM4, LUZP2, LYPD6B, MALRD1, MBNL1, MCTP1, MEF2C, MGST2, MSMB, MTUS2, MUC19, MYT1L, NBPF26, NFIB, NME4, NPAS3, NRG3, NUBPL, ODF1, OR3A2, OR3A3, P2RY2, P2RY4, PCDH19, PDE4DIP, PDGFD, PDZD8, PIK3R1, PKP3, PMAIP1, POTEA, POU1F1, POU6F2, PRCP, PTEN, PTPRD, PXDN, QSER1, RALGAPA2, RBFOX1, RGS1, RSRC2, RUBCNL, SEC14L1, SEC22A, SGIP1, SIPA1L1, SLC38A9, SLC9A7, SPANXD, SPATA31A5, SPPL3, SRGAP2, SRPRB, SV2B, SVOP, SYN3, TBL1Y, TBX22, TCEANC, TECRL, TFPI, TNFRSF10A, TNS1, TOM1L1, TP53TG3, TPD52, TRAM1L1, TRHDE, TSPAN7, TTC7B, UTY, ZBTB16, ZMAT4, ZNF124, ZNF804B

Column: media-2.xlsx-7_Placenta_SexComb_DMRs-ENSEMBL
Genes (237): ABCB5, ABHD12B, ABR, ACACA, ADAMTS17, ADCY2, ADGRB1, ADGRD1, ADGRG2, AGAP1, AGRN, AKR7L, ALCAM, ALKAL2, ALKBH3, ANKRD30BL, ANO3, APTX, AQR, ARHGAP15, ARHGEF10L, ARHGEF19, ARK2N, ASB5, ASPG, ATXN7, BICD1, BMPR1B, C8orf34, CACHD1, CACNA1E, CAMK1D, CCBE1, CCDC158, CCDC185, CCDC80, CD28, CDH2, CDH20, CDH6, CDKN1C, CELF2, CERS6, CHPT1, CNBD1, COL5A1, COL9A3, COMMD6, CR1L, CTAG2, CTNNA2, CTNNA3, CTSB, CTTNBP2, CWF19L1, CYP27A1, CYRIB, DAB1, DACH2, DCAF4, DENR, DGKG, DHFR2, DMD, DMRT3, DNAJB6, DOK6, EBF2, ECHDC3, ECPAS, ELMOD1, EMB, EN2, ENPP6, EOMES, EPHA6, ERICH1, ERMAP, EYS, FARP1, FGD5, FMN2, FNDC11, FOXD4L5, FOXP2, FSTL5, GATA3, GDPD4, GINM1, GLRA3, GMPR, GNAZ, GP9, GPT2, GRIK4, GRIN2A, GRM8, H1-0, HCN1, HECW1, HS3ST4, HTR1E, IL15, ITGA8, JPH3, KAZN, KCNAB2, KCNH8, KIAA1217, KLHL4, LARGE1, LDLRAD4, LMF1, LMTK1, LOC102723971, LRFN5, LRP1B, LRRTM4, MACF1, MAP7D1, MCUR1, MDGA2, MSANTD4, MSRB3, MXRA8, MYT1L, MZT1, NAF1, NDST4, NEGR1, NELL1, NFIB, NLGN4X, NMRK2, OAS1, OR51B5, OR52B4, OTC, PABPC5, PARD3, PCLO, PDE4B, PDGFD, PFKP, PHF8, PIK3C3, PIN4, PKIB, PKP3, PLAA, PLCB1, PLEKHA6, POF1B, PPP1R3A, PRDM11, PRKCA, PRKN, PRR20E, PSD3, PTPRD, PTPRS, PTPRZ1, QDPR, RAB11FIP5, RAP2B, RASSF9, RBFOX1, RGS6, RGS7, RIMS3, RIPK4, ROBO2, RUNX1T1, SASH1, SBNO2, SBSPON, SCUBE1, SEMA6D, SGCD, SGCG, SH3KBP1, SH3TC1, SHF, SIX1, SLC17A5, SLC39A11, SLC44A5, SLCO4C1, SLFN11, SMOX, SNX30, SPOCK3, SPTBN5, SRF, SSR1, ST6GAL2, ST8SIA2, SYNDIG1, SYT10, SYT14, TAC1, TAFA2, TCERG1L, TCP11X2, TEX2, THSD7B, TLN2, TM4SF20, TMC1, TMEM132B, TMEM132C, TMX3, TNFRSF11A, TNFRSF19, TNRC6B, TNS3, TPGS1, TRIM54, TRPS1, TSKS, TSPAN18, TTC34, TTLL8, UFC1, USF3, VAX2, VWF, ZCCHC7, ZEB2, ZNF235, ZNF354B, ZNF658, ZNF716, ZNF804A, ZNF831, ZNF98, ZPLD1

Column: media-2.xlsx-7_Placenta_SexComb_DMRs-geneSymbol
Genes (239): ABCB5, ABHD12B, ABR, ACACA, ADAMTS17, ADCY2, ADGRB1, ADGRD1, ADGRG2, AGAP1, AGRN, AKR7L, ALCAM, ALKAL2, ALKBH3, ANKRD30BL, ANO3, APTX, AQR, ARHGAP15, ARHGEF10L, ARHGEF19, ARK2N, ASB5, ASPG, ATXN7, BICD1, BMPR1B, C8orf34, CACHD1, CACNA1E, CAMK1D, CCBE1, CCDC158, CCDC185, CCDC80, CD28, CDH2, CDH20, CDH6, CDKN1C, CELF2, CERS6, CHPT1, CNBD1, COL5A1, COL9A3, COMMD6, CR1L, CTAG2, CTNNA2, CTNNA3, CTSB, CTTNBP2, CWF19L1, CYP27A1, CYRIB, DAB1, DACH2, DCAF4, DENR, DGKG, DHFR2, DMD, DMRT3, DNAJB6, DOK6, EBF2, ECHDC3, ECPAS, ELMOD1, EMB, EN2, ENPP6, EOMES, EPHA6, ERICH1, ERMAP, EYS, FARP1, FGD5, FMN2, FNDC11, FOXD4L5, FOXP2, FSTL5, GATA3, GDPD4, GINM1, GLRA3, GMPR, GNAZ, GP9, GPT2, GRIK4, GRIN2A, GRM8, H1-0, HCN1, HECW1, HS3ST4, HTR1E, IL15, ITGA8, JPH3, KAZN, KCNAB2, KCNH8, KIAA1217, KLHL4, LARGE1, LDLRAD4, LMF1, LMTK1, LOC102723971, LOC105378947, LOC112268044, LRFN5, LRP1B, LRRTM4, MACF1, MAP7D1, MCUR1, MDGA2, MSANTD4, MSRB3, MXRA8, MYT1L, MZT1, NAF1, NDST4, NEGR1, NELL1, NFIB, NLGN4X, NMRK2, OAS1, OR51B5, OR52B4, OTC, PABPC5, PARD3, PCLO, PDE4B, PDGFD, PFKP, PHF8, PIK3C3, PIN4, PKIB, PKP3, PLAA, PLCB1, PLEKHA6, POF1B, PPP1R3A, PRDM11, PRKCA, PRKN, PRR20E, PSD3, PTPRD, PTPRS, PTPRZ1, QDPR, RAB11FIP5, RAP2B, RASSF9, RBFOX1, RGS6, RGS7, RIMS3, RIPK4, ROBO2, RUNX1T1, SASH1, SBNO2, SBSPON, SCUBE1, SEMA6D, SGCD, SGCG, SH3KBP1, SH3TC1, SHF, SIX1, SLC17A5, SLC39A11, SLC44A5, SLCO4C1, SLFN11, SMOX, SNX30, SPOCK3, SPTBN5, SRF, SSR1, ST6GAL2, ST8SIA2, SYNDIG1, SYT10, SYT14, TAC1, TAFA2, TCERG1L, TCP11X2, TEX2, THSD7B, TLN2, TM4SF20, TMC1, TMEM132B, TMEM132C, TMX3, TNFRSF11A, TNFRSF19, TNRC6B, TNS3, TPGS1, TRIM54, TRPS1, TSKS, TSPAN18, TTC34, TTLL8, UFC1, USF3, VAX2, VWF, ZCCHC7, ZEB2, ZNF235, ZNF354B, ZNF658, ZNF716, ZNF804A, ZNF831, ZNF98, ZPLD1

Column: media-2.xlsx-8_Placenta_Female_DMRs-ENSEMBL
Genes (1364): ABCA13, ABCA2, ABCB5, ABCC2, ABCC4, ABHD12, ABHD12B, ABLIM2, ABR, ACADSB, ACAN, ACKR3, ACSBG1, ACSL1, ACSS3, ACTG1, ACTL6B, ACTR2, ACTR3C, ACTRT2, ACVR2A, ACY3, ADAMTS7, ADAMTSL3, ADAP1, ADARB1, ADARB2, ADCY1, ADCY4, ADCY7, ADCYAP1R1, ADD2, ADGRB1, ADGRD1, ADGRE2, ADGRE5, ADGRL1, ADGRV1, ADH5, ADRA2A, ADRA2C, ADRB1, ADSS1, ADTRP, AEBP2, AFF3, AGA, AGBL1, AGBL4, AGTR2, AGTRAP, AHCY, AICDA, AIFM2, AIM2, AIRIM, AJAP1, ALCAM, ALG10, ALK, ALKBH7, ALPK1, ALS2, AMT, ANKMY1, ANKRA2, ANKRD30A, ANKRD30BL, ANKRD36C, ANKRD62, ANO2, ANO8, ANO9, AOAH, AOC1, AP1AR, APAF1, APC, APC2, APLN, AQP12A, AQP12B, ARAP3, ARC, ARF6, ARFGEF2, ARHGAP15, ARHGAP25, ARHGAP28, ARHGAP44, ARHGAP6, ARHGEF19, ARHGEF28, ARHGEF4, ARHGEF9, ARID1A, ARID3A, ARIH2, ARK2C, ARL15, ARL4D, ARMC9, ARMCX4, ARNT, ART3, ARX, ASAH2, ASAP1, ASAP2, ASB18, ASIC2, ASIP, ASTN2, ASXL2, ATP1A4, ATP2A1, ATP2A2, ATP2A3, ATP4B, ATP6AP2, ATP8A1, ATP8B3, ATRX, ATXN1L, ATXN2, ATXN7, BAMBI, BBC3, BCL2A1, BCL2L13, BCO2, BCOR, BCORL1, BEND4, BFSP2, BGN, BHLHA9, BICRAL, BIRC2, BMPER, BNC1, BORCS5, BPIFA2, BRD1, BRMS1L, BRSK2, BSPH1, BTRC, BUD23, C10orf53, C11orf87, C18orf63, C19orf67, C1QTNF4, C1orf115, C1orf94, C20orf203, C4orf50, C5orf22, C8A, C9orf72, CA10, CACNA1A, CACNA1C, CACNA1E, CACNA1G, CACNA1I, CACNA2D1, CACNA2D4, CACNB2, CADM1, CADM2, CAMK1D, CAMK4, CAMKMT, CAMTA1, CAP2, CAPRIN1, CASKIN1, CASQ1, CAVIN4, CBFA2T3, CBX3, CBX4, CBY2, CCDC102B, CCDC112, CCDC152, CCDC158, CCDC171, CCDC177, CCDC185, CCDC187, CCDC42, CCDC51, CCDC74A, CCDC80, CCL1, CCSER1, CCSER2, CCZ1B, CD109, CD226, CD300C, CD83, CD93, CD99L2, CDA, CDC16, CDC37, CDH12, CDH13, CDH15, CDH2, CDH20, CDH4, CDH6, CDH8, CDK14, CDK20, CDON, CDX4, CEACAM7, CEBPA, CEP55, CFAP20, CFAP298-TCP10L, CFAP77, CFAP92, CFAP97D2, CHAT, CHD5, CHD7, CHD9NB, CHI3L2, CHMP6, CHRNE, CHST15, CHST8, CIBAR2, CIMAP2, CIT, CLASP1, CLASP2, CLDN3, CLEC16A, CLINT1, CLIP4, CLMP, CLNK, CLNS1A, CMIP, CMKLR1, CMYA5, CNBD1, CNFN, CNKSR3, CNPY1, CNTLN, CNTN1, CNTN3, CNTN4, CNTN5, CNTNAP2, CNTNAP3, COBL, COL13A1, COL22A1, COL26A1, COL27A1, COL4A2, COL5A1, COL6A1, COL6A2, COL6A5, COPRS, CORIN, CORO1C, COX7A1, CPA6, CPLX1, CPLX2, CPN1, CPS1, CPXCR1, CPXM1, CRACR2A, CRBN, CRHBP, CRTAC1, CRYGD, CRYM, CSE1L, CSMD1, CSMD3, CST5, CST9, CTBP2, CTIF, CTNNA2, CTNNA3, CTNND2, CTPS2, CUBN, CUL3, CUX2, CWC15, CYB5B, CYP11B2, CYP27A1, CYP27B1, CYP2E1, CYP4F22, CYTH1, CYYR1, DAAM1, DACH1, DACH2, DACT2, DAOA, DCAF16, DCAF8L2, DDC, DDI1, DDX19B, DENND1A, DENND1B, DENND1C, DENND2B, DGKK, DHFR2, DIAPH2, DIPK1A, DIS3L2, DKK2, DLG2, DLGAP1, DMRT2, DMRT3, DNAAF5, DNAH17, DNAH3, DNAH5, DNAH7, DNAH8, DNER, DNMT1, DOCK11, DOCK3, DOCK4, DOCK9, DOK5, DOK7, DOT1L, DPP10, DPP6, DPYS, DPYSL4, DRAXIN, DRC11, DRD5, DROSHA, DSCAM, DSCAML1, DST, DTD1, DTNA, DUSP15, DYNC1I1, DYNC2H1, EBF2, EDA, EDIL3, EEPD1, EFCAB6, EFNB1, EGFR, EHHADH, ELAC2, ELN, ELP4, EN1, EN2, ENAH, ENOPH1, ENOX1, ENOX2, ENPP6, EPAS1, EPC1, EPHA10, EPHA3, EPHA6, ERC2, ERICH6B, ERMAP, ESRRG, ESYT2, ETS1, EVI5L, EVPL, EVX2, EXD3, EYA1, EYS, FAHD2A, FAM107A, FAM120C, FAM135B, FAM156A, FAM163B, FAM171A1, FAM20C, FAM221A, FAM240B, FAM47C, FAM53A, FAM53B, FAM9B, FANCC, FARP2, FBLN5, FBN1, FBRSL1, FBXL7, FCGBP, FCHSD2, FCN2, FCRL5, FER1L6, FFAR1, FFAR2, FFAR3, FGD1, FGD5, FGF17, FGF19, FGF8, FGF9, FGFR2, FLRT2, FLYWCH2, FMN1, FMN2, FMNL3, FNTA, FOXD4L5, FOXL2NB, FOXP1, FREM2, FRMD4A, FRMD5, FRMPD4, FST, FTCDNL1, FZD6, GABRB3, GAGE2A, GAL3ST3, GALNT14, GALNT9, GALNTL6, GARIN1B, GAS7, GATA3, GBX2, GCNT2, GDF10, GFPT2, GFRA1, GGN, GIPR, GJA3, GJE1, GLDN, GLI2, GLP2R, GLT8D1, GMDS, GNAI1, GNG13, GNG4, GNG7, GOLM1, GPC3, GPC4, GPC6, GPCPD1, GPD1L, GPR132, GPR135, GPR139, GPR143, GPR65, GRB10, GRIA1, GRIA3, GRID1, GRID2, GRIK2, GRIK3, GRIK4, GRIN2C, GRIN3A, GRIP2, GRIPAP1, GRM2, GRM7, GSC, GSG1L, GSPT2, GTF2IRD2B, GTF3C4, GUCY1A1, H1-7, H3-5, HAAO, HACD1, HAND1, HAO1, HCAR2, HCRTR2, HDAC4, HDAC8, HEMK2, HHEX, HIF1AN, HIF3A, HIP1, HIPK3, HIVEP3, HK1, HK2, HMCN1, HORMAD1, HOXA4, HOXA7, HOXB7, HPF1, HPGD, HPGDS, HPSE2, HRH1, HS3ST3B1, HS3ST4, HS6ST1, HSD17B11, HSDL1, HSF2, HSPA12A, HTR1B, HTR1E, HTR2A, HTR5A, HTRA3, HUS1, IDE, IDO2, IFT56, IGFBPL1, IGSF1, IGSF21, IL10RA, IL15, INTS9, IQCF3, IQSEC2, IRF2, IRF8, IRX4, ISG20, ISL2, ISM1, ISX, ITGA8, ITGA9, ITGAL, ITGAM, ITGB8, ITIH2, ITPR2, ITPR3, JAK1, JAKMIP1, JAKMIP3, JARID2, JOSD1, JPH2, JPH3, JRKL, KALRN, KANK4, KAT5, KAT6A, KATNAL1, KAZN, KCNAB2, KCNG1, KCNG2, KCNH8, KCNIP1, KCNIP2, KCNIP3, KCNIP4, KCNJ12, KCNJ18, KCNJ2, KCNJ8, KCNK2, KCNK3, KCNMA1, KCNS3, KCNU1, KCTD15, KDM4C, KHDRBS3, KIAA0825, KIAA0930, KIAA1549L, KIAA1671, KIAA2012, KICS2, KIF13B, KIF19, KIF1A, KIF6, KIRREL1, KIRREL3, KLF12, KLHDC7A, KLHDC8A, KLHL13, KLHL14, KLHL15, KLHL4, KNDC1, KRT5, KRTAP5-11, KSR2, L3MBTL4, LAMA3, LANCL2, LARP4B, LDB2, LEF1, LETM1, LFNG, LHFPL5, LIN28B, LINGO1, LINGO2, LMBRD1, LMF1, LMTK1, LOC124906010, LOC400499, LONRF3, LRP8, LRRC38, LRRC3B, LRRC4C, LRRC69, LRRIQ3, LRRK2, LRRN1, LTBP4, LVRN, LY75-CD302, LYLDT1, LYPD8, LYPLA1, LYRM4, LZTS3, MACF1, MAD2L2, MAF, MAFB, MAGEA8, MAGEB5, MAGI2, MAGI3, MAN2B1, MANEA, MANSC1, MAP3K10, MAP3K15, MAP3K5, MAP4K4, MAP7D3, MAPRE3, MARCHF5, MARVELD3, MAST3, MBOAT2, MC2R, MCCC1, MCF2L, MCM3, MCTP1, MCU, MED13, MED9, MEI4, METAP1D, METTL25, MGAM, MGMT, MGST1, MIB2, MICALL2, MILR1, MIPOL1, MKRN1, MKRN2OS, MMP17, MMUT, MN1, MNDA, MORF4L1, MOS, MPHOSPH6, MPPED1, MRGPRX2, MROH5, MRPS31, MS4A6E, MSH3, MSRA, MSRB1, MSRB3, MSX1, MTA3, MTMR7, MTMR8, MTUS2, MUC16, MUC19, MYBPC1, MYH3, MYH7, MYH9, MYLIP, MYO16, MYO18B, MYOCD, MYT1L, MZT2A, NAALADL2, NACAD, NACC2, NALF1, NANOS3, NAT14, NBEA, NCAPH, NCKAP5, NDST4, NDUFA11, NECAB2, NEDD1, NEDD9, NEK1, NEK7, NELL1, NEURL1B, NEUROD6, NEXMIF, NFATC2, NFIC, NHSL1, NID2, NIPSNAP1, NKAIN4, NLGN4X, NLRC3, NMT1, NONO, NOS1, NPS, NPTX1, NPTX2, NPVF, NR2E1, NR3C1, NR3C2, NR4A2, NR5A1, NR5A2, NRCAM, NRG1, NRG3, NRN1, NRROS, NSD3, NSG2, NSUN7, NT5C2, NT5M, NTM, NTN1, NTNG2, NTSR1, NXN, NXPE2, NXPE4, NXPH1, NYAP2, OC90, OLFM1, OLFM3, OLIG3, OPCML, OPHN1, OPLAH, OPRK1, OR11H2, OR14I1, OR1F1, OR2F2, OR4C13, OR4C46, OR4D10, OR52W1, OR56A1, OR56A3, OR6N2, OR7A17, OR7A5, OR7C1, OR8A1, OR8B8, OSBPL3, OSBPL6, OSTF1, P2RX7, P2RY1, P2RY11, PABPC1L2A, PABPC3, PABPC5, PACS2, PADI2, PADI4, PALLD, PALS1, PARP11, PARVB, PASD1, PAX5, PAX6, PBX4, PCBP3, PCCA, PCDH11X, PCDH15, PCDH18, PCDHA10, PCDHGB3, PCDHGB7, PCK1, PCNP, PCNX2, PCSK9, PCTP, PDE3B, PDE4C, PDE6A, PDGFB, PDGFC, PDGFRA, PDILT, PDLIM2, PDLIM5, PDPN, PDSS2, PDXK, PDZRN4, PELI2, PEMT, PEX5L, PFDN4, PFKP, PGLYRP2, PGM5, PHACTR1, PHACTR2, PHACTR3, PHF8, PHPT1, PIK3C2G, PIK3R5, PIK3R6, PIN4, PIP4K2A, PISD, PITPNM3, PITX2, PIWIL3, PJA1, PKIB, PKM, PKN1, PLAC8L1, PLCB1, PLEKHA5, PLEKHG1, PLK2, PLK5, PLS3, PLXDC2, PLXNA2, PLXNA4, PMAIP1, PMEPA1, PNCK, PNMA1, PNPLA5, PNPLA7, POC5, POF1B, POLR2F, POP7, POU3F4, POU6F1, POU6F2, PPARA, PPARGC1A, PPEF1, PPFIA2, PPP1R15A, PRAMEF1, PRAMEF19, PRDM12, PRDM14, PRDM16, PRDM2, PRDM6, PRDM7, PREX1, PRKAG2, PRKAR1B, PRKD1, PRKG1, PRKN, PRMT8, PRND, PRR16, PRR20A, PRR32, PRR5-ARHGAP8, PRRX2, PRSS55, PRSS57, PRXL2A, PSAT1, PSMA8, PSTPIP1, PTGFRN, PTGS2, PTPDC1, PTPN1, PTPN14, PTPN2, PTPN20, PTPRD, PTPRN, PTPRN2, PTPRS, PTS, PXDC1, PXDN, PYHIN1, QDPR, QPRT, RAB11FIP2, RAB19, RAB28, RAB6D, RAD21L1, RAD51AP2, RADX, RALGDS, RANBP17, RAP1A, RAP1GAP2, RASA3, RASSF5, RBBP7, RBFOX1, RBFOX3, RBM19, RBM48, RBM6, RBPJ, RCC1, REEP5, REV1, RFPL4A, RFPL4AL1, RFT1, RFX1, RFX2, RGPD2, RGS3, RGS6, RGS7, RGS7BP, RGSL1, RHOBTB1, RIMS2, RIN2, RIN3, RNASE11, RNF144A, RNF212, RNF225, RNF24, RNF38, ROBO1, ROBO2, ROR2, RPA2, RPN1, RPS15A, RPS24, RPS6KA3, RPTOR, RPUSD4, RUBCNL, RUNX1T1, RYR1, RYR2, SAP130, SASH1, SATB2, SBK2, SBNO2, SCAPER, SCFD2, SCG2, SCGB2A1, SCIN, SCML1, SCUBE1, SDK1, SEC14L4, SEC14L5, SEC16B, SEC31B, SELENOW, SEMA3C, SEMA6B, SEMA6C, SEPHS1, SERHL2, SERPINA1, SERPINA9, SGCD, SGCG, SGCZ, SGSM1, SH2D3C, SH2D4B, SH3KBP1, SH3PXD2B, SH3RF3, SHANK2, SHANK3, SHB, SHF, SHISA6, SHISAL1, SHROOM4, SIGLEC15, SIGLEC5, SIGLEC6, SIGLEC8, SIK3, SIRAL2, SIRPG, SKI, SLC12A4, SLC12A8, SLC12A9, SLC17A6, SLC18A2, SLC22A3, SLC25A21, SLC25A26, SLC27A6, SLC30A3, SLC35D4, SLC35F4, SLC38A10, SLC44A5, SLC4A1, SLC4A11, SLC5A4, SLC5A9, SLC7A1, SLC9A3, SLC9A9, SLCO5A1, SLFN12, SLFN12L, SLFN5, SLIT2, SLK, SMARCC2, SMCO2, SMIM31, SMNDC1, SMOC2, SMPX, SMS, SNCB, SNTG1, SNTG2, SNX29, SOD1, SORCS2, SORCS3, SORD, SORT1, SOX14, SOX17, SOX5, SOX6, SP140L, SP4, SP8, SPANXD, SPATA18, SPATA31F1, SPATA31G1, SPATA6L, SPEG, SPMAP2, SPOCK3, SPPL2B, SPTA1, SPTBN4, SPTBN5, SPZ1, SRRM3, SSH2, SSX1, ST18, ST3GAL4, ST6GAL2, ST6GALNAC3, ST8SIA2, STAG2, STAP1, STC1, STEAP1B, STK26, STK32B, STK32C, STPG2, STRA6, STXBP5L, STXBP6, SUB1, SUGCT, SULF2, SUMF1, SUSD1, SVIL, SYAP1, SYDE2, SYN3, SYNDIG1, SYNPO, SYT3, SYT4, SYT6, TACC3, TAFA4, TAFA5, TAOK3, TASOR2, TBCK, TBL1X, TBX15, TBX20, TBX4, TCERG1L, TEAD3, TECTA, TENM1, TENM4, TERF1, TESC, TET2, TEX11, TEX44, TEX9, TFAP2C, TFDP3, TFE3, TFEB, TFR2, TGM3, TGM6, THADA, THSD7B, TIAM1, TIMCC, TIPIN, TLE1, TLL2, TMC6, TMC7, TMEM114, TMEM121, TMEM131L, TMEM132B, TMEM132C, TMEM132D, TMEM163, TMEM164, TMEM17, TMEM176A, TMEM176B, TMEM18, TMEM204, TMEM238L, TMEM272, TMEM87B, TMPRSS3, TMPRSS6, TMSB4X, TMTC1, TNFSF18, TNK2, TNN, TNRC6B, TNRC6C, TOM1L1, TOR4A, TOX2, TP73, TPK1, TPM1, TPRX1, TRERF1, TRIM2, TRIM49B, TRIM54, TRIM64C, TRIM71, TRIM9, TRIO, TRMT9B, TRPC4, TRPC5, TRPS1, TSHZ3, TSLP, TSPAN18, TSPAN33, TSPAN7, TSPEAR, TSPYL5, TTC34, TTC39A, TTC39B, TUBA3E, TULP4, TUSC3, TWIST2, TXNRD1, TYRP1, UACA, UBE4B, UBL3, UCN3, UGP2, UNC45B, UNC5A, UNC80, UNCX, UQCC1, USB1, USF3, USP17L3, USP8, USP9X, UST, VANGL2, VAT1L, VAV2, VAX2, VIPR2, VOPP1, VPS54, VSTM2A, VWA5B1, WBP2NL, WDFY4, WDR27, WDR43, WDR45, WDR72, WFDC8, WHRN, WIF1, WNT5A, WSCD1, WT1, WWC3, XKR6, YBEY, YES1, YIPF6, YY1, ZAP70, ZBP1, ZBTB16, ZC4H2, ZDHHC15, ZEB1, ZFHX3, ZFP36L1, ZFTA, ZFYVE1, ZHX3, ZIC3, ZMAT4, ZMIZ1, ZNF143, ZNF19, ZNF232, ZNF235, ZNF354B, ZNF365, ZNF396, ZNF442, ZNF470, ZNF507, ZNF516, ZNF536, ZNF559-ZNF177, ZNF560, ZNF573, ZNF595, ZNF680, ZNF706, ZNF716, ZNF717, ZNF718, ZNF735, ZNF780A, ZNF804A, ZNF804B, ZNF83, ZNRF4, ZPBP, ZPLD1, ZSCAN20, ZSWIM4, ZWINT, ZXDA
